Paper: PMC10674503
Gene lists read by software from the paper's tables and supplementary files (Rummagene). Names were converted to human gene symbols, whatever the organism studied; row order is not kept.

Column: sensors-23-09125.nxml--Fault_Code
Caption: the actual sample size and the generated sample size were set at 150, respectively. **Table 4**  Fault diagnosis results of CUT1 single fault testF0F1F2F3F4F5F6F7F8
Genes (5): ATP5PF, F2, F3, F5, F7

Column: sensors-23-09125.nxml--Fault_Class
Caption: the actual sample size and the generated sample size were set at 150, respectively. **Table 4**  Fault diagnosis results of CUT1 single fault testF0F1F2F3F4F5F6F7F8
Genes (6): ATP5PF, F2, F3, F5, F7, F8
